Source: Rummagene, which extracts columns of genes from supplementary tables. Genes are given as human symbols even where the study used another organism, and not in the table's order.

Genes (17): GLI2, FOXO3, KLF4, TBX3, CDH17, MYC, POU5F1, HIF1A, CDH4, LIN28B, LIN28A, HMGA1, STAT3, ZEB1, CDH2, CDH6, NANOG
Column: SCI2017-5091541.nxml--Gene_A_CDH
Caption: associations with the alterations of CDH2/4/6/17 in TCGA datasets via cBioPortal. As shown in **Table 1**  Cooccurrence of stem cell-related transcription factors in association with alterations of CDH2, 4, 6, and 17CDH2WWTR1FOXO3FOXM1SNAI1SOX9CDH4MCM2NANOGPOU5F1HMGA1MYCHIF1ACDH6ZEB1KLF4CDH17LIN28BSTAT3LIN28AGLI2TBX3

Paper: PMC5368378
